Paper: PMC12528627
Source: Rummagene, which extracts columns of genes from supplementary tables. Genes are given as human symbols even where the study used another organism, and not in the table's order.

Column: 12672_2025_3505_MOESM2_ESM.xlsx-Sheet1-Gene_Symbol
Genes (93): ACTR2, ACTR3, ADAM12, ADAMTS12, ADAMTS2, ANTXR1, ANXA2, ARSI, BGN, BMAL2, BNC1, C1QTNF6, CD276, CDCP1, CDH11, CDH3, CKAP4, COL10A1, COL11A1, COL12A1, COL17A1, COL1A1, COL1A2, COL3A1, COL5A1, COL5A2, COL6A3, CSF2, CTHRC1, DCBLD1, DSE, EIF2S1, ENAH, ENTPD7, EXT1, EXT2, FAP, FBLIM1, FGD6, FRMD6, FSCN1, GPR68, IL24, ITGA11, ITGA2, ITGA6, ITGAV, ITGB1, ITGBL1, ITPRIPL2, KLF7, KPNA4, LAMA3, LAMB3, LAMC2, LIMA1, LOXL2, LRRC15, LTBP1, LUM, MMP1, MMP11, MMP14, MSANTD3, MXRA5, MYH9, MYO1B, MYOF, PANX1, PLAU, PLEC, PLEK2, PPP2R5E, PTHLH, RALA, RIN2, SEC23A, SERPINE1, SFRP2, SH3PXD2A, SNAI2, SPHK1, STK17A, SULF1, SULF2, TENM2, THBS2, TNC, TPBG, TPM4, YIPF5, YWHAZ, ZNF469
